Gene lists read by software from the paper's tables and supplementary files (Rummagene). Names were converted to human gene symbols, whatever the organism studied; row order is not kept.

Genes (39): PRDX2, EXOC3, COG7, AP3S2, DPYSL3, NUDT12, MAP4, CLTCL1, AP3B2, PRDX1, EXOC4, COG5, PRSS3, AP3M1, H2BC15, KCNQ5, BLOC1S4, BLOC1S3, DTNBP1, AP3D1, SNX2, SNAP29, CTNNA2, BLOC1S2, AP3S1, BLOC1S5, SNAPIN, AP3B1, CROCC, BLOC1S6, PTMA, TRIM21, UBC, SEPTIN8, BLOC1S1, CLTC, BORCS6, TUBB2A, H2AJ
Column: v1.xml-Table_II-Gene

Paper: PMC3313842
